Paper: PMC12823789
Gene lists read by software from the paper's tables and supplementary files (Rummagene). Names were converted to human gene symbols, whatever the organism studied; row order is not kept.

Column: fpsyg-16-1694936.nxml-Table_3-No; Supplementary_file_1.docx-2-Unnamed_0
Genes (11): BBS9, C12orf57, C2, C3, C4A, C5, C6, C7, C9, PLAC8, SUPT20H
